Paper: PMC9720248
Source: Rummagene, which extracts columns of genes from supplementary tables. Genes are given as human symbols even where the study used another organism, and not in the table's order.

Column: mmc1.docx-0-Sl_No
Caption: Multimedia component 1
Genes (19): KRT16, KRT19, KRT5, KRT24, KRT20, KRT3, KRT27, KRT14, KRT23, KRT15, KRT18, KRT7, KRT1, KRT4, KRT25, KRT17, KRT9, KRT26, KRT10

Column: mmc1.docx-1-Variable
Caption: Multimedia component 1
Genes (5): KRT27, KRT25, KRT7, KRT14, KRT20
